Paper: PMC9775140
Gene lists read by software from the paper's tables and supplementary files (Rummagene). Names were converted to human gene symbols, whatever the organism studied; row order is not kept.

Column: biomimetics-07-00219.nxml--Accession
Caption: were determined by searching the GEMICCL database or reviewing the literature. As shown in **Table 4**  List of most abundant proteins absorbed by HBPE-NPs treated with VS5 that had potential cancer cell interactions based on data from known ligands, MDA-MB-231 cells (https://www.uniprot.org/, https://www.kobic.kr/GEMICCL/), or reviewing the literature. Abundance was determined from spectral counts normalized to the total number of spectra in sera samples (Normalized Total Spectra)ALBUFETUAAPOA1APOA4APOBAPOEAPOHCERUCLUSCFAIHEMOHRGITIH4PLMNPZPTSP1
Genes (10): APOA4, APOE, AHSG, APOB, HRG, PZP, ITIH4, APOH, APOA1, ERVMER34-1
